Paper: PMC8521039
Source: Rummagene, which extracts columns of genes from supplementary tables. Genes are given as human symbols even where the study used another organism, and not in the table's order.

Column: Data_Sheet_1.docx-0-Gene
Caption: 1. References of studies utilized to identify the genes can be found in the **Supplementary Material**  Click here for additional data file
Genes (20): AGTR1, BCAT1, CACNA1A, CACNA1C, CYBA, CYP11B2, CYP4A11, EDNRB, FGF5, GRK4, KLK1, NEDD4L, PRKG1, SCNN1A, SCNN1G, SELE, SLC24A3, STK39, VSNL1, WNK1

Column: Data_Sheet_1.docx-1-Gene
Caption: 1. References of studies utilized to identify the genes can be found in the **Supplementary Material**  Click here for additional data file
Genes (21): AGTR1, BCAT1, CACNA1C, CYBA, CYP11B2, CYP4A11, EDNRB, FGF5, GRK4, KLK1, NEDD4L, NR3C2, PRKG1, SCNN1A, SCNN1G, SELE, SLC24A3, SLC8A1, STK39, VSNL1, WNK1

Column: Data_Sheet_1.docx-2-Gene
Caption: 1. References of studies utilized to identify the genes can be found in the **Supplementary Material**  Click here for additional data file
Genes (18): AGTR1, BCAT1, CACNA1C, CYBA, CYP11B2, CYP4A11, FGF5, NEDD4L, NR3C2, PRKG1, SCNN1A, SCNN1G, SELE, SLC24A3, SLC8A1, STK39, VSNL1, WNK1
